Source: Rummagene, which extracts columns of genes from supplementary tables. Genes are given as human symbols even where the study used another organism, and not in the table's order.

Genes (28): ANKRD33B AQP6 ATP4A BOP1 C16orf96 COL1A1 CYB561D2 DNAH17 DRD1 FBXW9 FKBP6 FSCN1 H3C12 KCNN1 KCNT2 KCNU1 MRPL41 NKAIN1 PGA5 PLEKHF1 RNF126 SLC5A5 SPOCK3 THAP1 TMEM89 TNFRSF9 ZNF280A ZNF627
Column: main.pdf-2-Gene_Name

Genes (33): ADAT3 ANKRD33B AQP6 ATP4A ATP6V0D1 BOP1 CABP7 CYP3A4 DNAH17 EFNA1 EPC1 FKBP6 H3C12 KCNN1 KCNT2 KCNU1 NDUFS7 NKAIN1 PLEKHF1 PLEKHG2 PPAN RNF126 SLC5A5 SPOCK3 THAP1 TMEM89 USP37 WEE1 ZNF280A ZNF627 ZNF845 ZNF92 ZNG1F
Column: main.pdf-3-Gene_Name

Genes (15): ANKRD33B BOP1 COL1A1 CYB561D2 DNAH17 DRD1 FBXW9 FSCN1 KCNT2 MRPL41 PLEKHF1 RNF126 THAP1 TNFRSF9 ZNF627
Column: main.pdf-4-Gene-name

Paper: PMC9423878
